Paper: PMC5340085
Source: Rummagene, which extracts columns of genes from supplementary tables. Genes are given as human symbols even where the study used another organism, and not in the table's order.

Column: oncotarget-07-66360.nxml--A_LP-1_Cfz_cells
Caption: employed fold change (FC) cutoffs to compare similar numbers of differentially expressed genes in LP-**1**  Overrepresented transcription factor binding site (TFBS) motifs in genes with increased expression in LP-1/Cfz and KMS-11/Cfz cells*TFBSArnt::AhrHand1::Tcfe2aSP1AP1Nkx3-2MEF2ATBPNFATC2MZF1_5-13NFE2L2
Genes (6): JUN, MEF2A, NFATC2, NFE2L2, SP1, TBP

Column: oncotarget-07-66360-s002.docx-0-Gene_Symbol
Caption: 10−31 and KMS-11/Cfz cells (107 out of 887 probe sets; P < 10−31) (see **Table S1**)
Genes (68): ADD3, ADSS1, ANK3, APOL6, ARHGDIB, BLK, BTG1, CAP2, CBLB, CDC42EP3, CDKN2B, CEP70, CFAP36, CHST11, CPT1A, CR2, CRIM1, CTSO, DST, DUSP4, DUSP5, EEF1A2, EIF4E3, ENC1, ETS1, EYA1, FCHSD2, FERMT3, FNBP1, FOXD1, FTL, FZD6, GABARAPL1, GBE1, GPC5, GPC6, IFIT3, IGFBP7, INF2, IVD, JAG1, MCUB, NETO2, P2RY10, PAM, PCDH9, PDGFC, PELI2, PHLDA1, PIK3CG, PLEK, PRDX1, PTPRK, PTPRM, RAI14, RASGRP3, RND3, RTP4, SGK1, SLAMF7, SLC7A11, ST8SIA4, TANC2, TGIF1, TWIST1, UTRN, YES1, ZFPM2

Column: oncotarget-07-66360-s002.docx-1-Gene_Symbol
Caption: 10−31 and KMS-11/Cfz cells (107 out of 887 probe sets; P < 10−31) (see **Table S1**)
Genes (70): ABCB6, ABHD2, ADCY7, AIFM2, ARHGAP18, AUTS2, BFSP2, BLVRB, CADM1, CBLB, CBR3, CILK1, CREM, CTSB, CYP39A1, DENND5A, DPYD, EDNRB, FAM43A, FCHSD2, GABARAPL1, GBE1, GCLM, GPNMB, GRB14, GSTA4, H1-2, HHEX, HTATIP2, IDH1, IFIT3, IGF1, ITGA8, KLF4, LILRB4, LMNA, LRP12, LRRK1, NAV1, NIT2, NQO1, NQO2, OSGIN1, P4HA1, PDIA4, PHLDA1, PIK3CD, PIR, PLPP2, POU4F1, PRKCB, PTPRM, RASSF6, SCPEP1, SEC61B, SEMA4A, SERPINB9, SIPA1L2, SLAMF7, SLC12A8, SLC1A4, SORBS2, SQSTM1, SRXN1, SSR3, TALDO1, TCF4, TGIF1, TLE3, ZYX

Column: oncotarget-07-66360-s002.docx-2-Gene_Symbol
Caption: 10−31 and KMS-11/Cfz cells (107 out of 887 probe sets; P < 10−31) (see **Table S1**)
Genes (36): ADD3, ALDH2, BCAT1, BTN3A3, CASP1, CD74, CENPF, EPB41L2, FBXO4, H2AJ, HLA-DPA1, HLA-DPB1, HLA-DRB4, ID3, IDH2, IVD, MKI67, MLKL, MYB, NEIL3, NIBAN1, NSD2, NUSAP1, PAFAH1B3, PCLAF, PFKFB4, PPP2R5C, PSAT1, PTGER4, PTP4A3, RGS20, S100A4, SELL, SGK1, ST8SIA4, TUBB2A

Column: oncotarget-07-66360-s002.docx-3-Gene_Symbol
Caption: 10−31 and KMS-11/Cfz cells (107 out of 887 probe sets; P < 10−31) (see **Table S1**)
Genes (41): ALDOC, ALOX5, ANXA2, APOL3, BFSP2, CGN, CYSLTR1, DDIT4, DHCR24, EID3, GATM, GBP1, H1-2, H2AC17, H2AC6, H2AJ, H2BC11, H2BC12, H2BC21, H2BC5, H2BC9, H3C10, HLA-DPB1, HLTF, HMGCS1, IDH1, INSIG1, LCK, LIMA1, NIBAN1, PFKFB4, PHGDH, PTGER4, RAD54B, RGS20, SCD, SKP2, SLCO4C1, SP140, SQLE, WIPI1
